Paper: PMC6498884
Gene lists read by software from the paper's tables and supplementary files (Rummagene). Names were converted to human gene symbols, whatever the organism studied; row order is not kept.

Column: medscimonit-25-3041.nxml--DEmRNAs
Caption: each pair of nodes from STRING, the top 10 correlating mRNAs are presented in **Table 8**  Top 10 correlating mRNAs presented in the protein–protein interaction networkMYBCCNB1SELECCNE2FGF2CCNE1THBS1CFL2
Genes (52): BTG2, DUSP2, MKX, ZFPM2, SHISA6, HOXC13, SERTM1, CCNE1, GREM2, ELAVL2, POLQ, FGF9, CADM2, CCNB1, TGFBR3, CYBRD1, FGF2, ALOX12, TMEM100, THBS1, PRKAA2, RUNX1T1, FBXL7, MEST, WNT7A, AKAP12, NIBAN1, TPM2, SALL3, NACC2, HMGB3, AIFM3, LRRK2, HOXB5, RAB23, ULBP2, CCNE2, MYB, PRICKLE2, CBX2, EPHA7, DIO1, MAP1B, E2F7, SELE, JUN, ITPR1, TCEAL7, CFL2, ZEB1, SLC25A25, NR4A2

Column: medscimonit-25-3041.nxml--Gene
Genes (35): XAGE2, MAP1A, MXRA7, ADCYAP1R1, PRKG1, SAPCD1, ADRA1D, GHR, PEX5L, PID1, TIPE3, CACNA2D1, FBN2, TCHH, PLEKHG4B, KANK4, EMP1, FLNC, LAMA2, MAP1B, ABCC9, CNTN1, PCSK9, CCDC80, AIFM3, DTNA, SERPINB12, SRPX, POU5F1, PTGER3, RBMS3, NTNG1, PTPRR, ABCA4, GABRG1

Column: medscimonit-25-3041.nxml--mRNA1
Genes (8): FGF2, TPM2, CCNE1, E2F7, MYB, JUN, FGF9, CCNE2

Column: medscimonit-25-3041.nxml--mRNA2
Genes (8): SELE, FGF2, THBS1, CCNE1, CCNE2, CFL2, CCNB1, MYB
